Source: Rummagene, which extracts columns of genes from supplementary tables. Genes are given as human symbols even where the study used another organism, and not in the table's order.

Genes (9): CASP14, CLCA2, FGFBP2, MIA, PCARE, PLA2G4F, PLK5, RLBP1, SLC7A13
Column: 41598_2024_51947_MOESM10_ESM.xlsx-Top_10-Supplementary_Table_8_The_top_10_most_related_genes_to_the_expression_of_SOX9-AS1

Genes (9): AKR1B15, AWAT2, CASP14, CDH19, CLCA2, LBP, MIA, NIPAL3, ST3GAL6
Column: 41598_2024_51947_MOESM10_ESM.xlsx-Top_10-Unnamed_3

Genes (722): AADACL3, ABCC6, ABCG1, ABO, ACAT2, ACOT1, ACSBG1, ACSL1, ACSL4, ACSS2, ACTBL2, ACTG2, ACTL8, ACTR6, ADAMTS17, ADCYAP1, ADGRF5, ADGRG3, ADRA1B, AGPAT4, AK7, AKAP6, AKR1B1, AKR1D1, ALDH1L1, ALDH3A1, ALOXE3, ALPG, ALPP, ANGPTL4, ANK1, ANKRD33B, ANKRD35, ANKS1B, ANOS1, AOC2, AOC3, AOPEP, AP5B1, APOC1, AQP3, ARHGAP22, ARHGAP42, ARHGAP9, ARMH1, ARPC4-TTLL3, ARRDC3, ARSH, ARSI, ART4, ARX, ASIC4, ATP10A, ATP6V0D2, ATP8A1, B3GAT2, B4GALNT2, BASP1, BCO2, BEST1, BEX3, BIN2, BLNK, BMP2, BMP6, BPIFA1, BPIFA2, BPIFB1, BRICD5, BTK, C10orf90, C19orf38, C1QTNF3, C1orf167, C2CD4C, C2orf72, C4A, C4B, C4BPA, C4orf54, C5AR1, C9orf43, CABCOCO1, CACNA1G, CALB1, CALB2, CALHM5, CAMK2A, CAMK4, CAMP, CAPNS2, CARD9, CATSPERB, CAV3, CCDC110, CCDC146, CCDC166, CCDC63, CCN2, CCN3, CCNA1, CCR1, CCR3, CCR7, CCRL2, CD177, CD180, CD22, CD247, CD274, CD36, CD40LG, CD69, CDK6, CDKL4, CEP295NL, CFAP141, CFB, CFI, CHD9NB, CHRD, CHRM1, CLCA2, CLCNKA, CLEC18C, CLEC1A, CLPSL2, CLSTN2, CMKLR1, CNGA1, COL15A1, COL20A1, COL28A1, COL4A5, COL6A3, COL9A2, CP, CPA4, CPED1, CPXM1, CRISP2, CRISP3, CRYBB2, CSF1, CSF2, CXCL5, CYGB, CYP19A1, CYP1A1, CYP4A22, CYP4F3, CYP4F8, CYP4Z1, CYTH4, CYYR1, DAGLA, DCD, DCLK3, DDIT4, DEFB1, DENND2A, DHCR7, DIO2, DIRAS3, DISC1, DKK1, DKK3, DLEC1, DLL4, DLX1, DNAAF19, DNAH17, DNAH6, DNAI1, DNAJC22, DNASE1L3, DNER, DNHD1, DRD2, DSE, DSG3, EDAR, EDN1, EFCAB8, EFNA2, EFNB2, ELF5, EN2, EPGN, EPHA4, EPHB1, EPHB6, EPOR, ERVV-2, ESM1, ESPN, ESPNL, ETV1, EXOC3L2, EYS, F2R, FADS1, FADS2, FAM184B, FAM186B, FAM221B, FAM43A, FASN, FBN3, FBXO24, FCAMR, FDFT1, FDPS, FES, FFAR1, FGA, FGFBP1, FHL1, FKBP10, FLG, FLT1, FMO2, FMO3, FMO5, FOS, FOSL1, FOXC1, FOXD4, FOXL3, FOXQ1, FRMD3, FSCN1, FSD1, FSIP2, FSTL4, FTCD, FXYD6, FYB1, FYB2, GAB3, GABRE, GALR2, GASK1A, GASK1B, GATA5, GBP2, GBP5, GCNT3, GDA, GFAP, GFI1, GGT1, GIMAP2, GIPR, GJD4, GLDN, GLIPR1, GNA14, GNRH2, GOLGA8R, GOLT1A, GPAT3, GPR155, GPR17, GPR176, GPR179, GPR37L1, GPR78, GPRC5A, GPRIN3, GPSM3, GPX2, GREM1, GRIN2C, GRIN2D, GRK1, GRM2, GSTM2, GUCY2D, H3C6, H4C9, HCN4, HEG1, HERC3, HES2, HHIPL1, HKDC1, HMCN1, HMGA2, HMGCR, HMGCS1, HMGCS2, HMGN5, HNF4A, HR, HRK, HS3ST1, HSD17B7, HSF4, HSPA6, HSPB7, HTR1D, HUS1B, HYAL4, ICAM5, IDI1, IDO1, IFFO2, IFI27, IFI44L, IFITM10, IGFN1, IGSF11, IL13RA2, IL33R, IL37, IL6, IL6R, IL7R, INHBA, INHBE, INSC, INSIG1, INSYN1, IPCEF1, IRAG1, IRF9, IRS1, IRS4, ITGBL1, ITPRID1, IVL, JAK3, JAKMIP3, JSRP1, KBTBD8, KCNE5, KCNF1, KCNJ15, KCNK9, KCNT1, KCTD12, KCTD16, KHDC3L, KHDRBS3, KIF1A, KIF26B, KIT, KLF2, KLHL34, KLK10, KLK14, KLK6, KLRG2, KMO, KRABD1, KRABD2, KRT14, KRT17, KRT3, KRT6A, KRT75, KRT78, KRT79, KRT9, KRTAP5-9, KYAT1, L1CAM, LAMB3, LBHD1, LBP, LDB3, LDHD, LDLR, LDLRAD4, LGALS12, LGR6, LIPE, LIPF, LMCD1, LPIN1, LPO, LRCH2, LRP4, LRRC17, LRRC32, LRRC39, LRRC69, LRRC75B, LSMEM2, LSS, LTA, LTB, LYPD1, MAF, MAG, MAGEB2, MAGEB3, MAGEB4, MAOA, MAP1A, MAPK4, MARCO, MASP2, MESP2, MGAM2, MLXIPL, MMAB, MMEL1, MMP11, MMP20, MMP24, MMP25, MMP7, MRAP2, MRM2, MSH4, MSMO1, MUC4, MUC5B, MUCL1, MVD, MVK, MYC, MYCL, MYO15A, MYO15B, MYO7A, MYO7B, MYOZ1, NAALADL2, NALCN, NBEA, NEB, NECAB1, NEXN, NFASC, NFATC4, NIBAN3, NID1, NIPSNAP3B, NKPD1, NLRP10, NMBR, NME1-NME2, NMNAT2, NOS3, NOXO1, NPB, NPC1L1, NPNT, NR2F2, NR4A3, NRK, NRROS, NT5DC4, NTF4, NTNG1, NYNRIN, OAS2, ODAPH, OLAH, OLFM4, OLFML3, OR1F1, ORAI3, PALM3, PAMR1, PAPPA, PCDH8, PCDHAC1, PCDHAC2, PCDHGC4, PCP4L1, PCSK9, PCYT2, PDCL2, PDE4D, PDE6A, PDE6G, PDE7B, PDE9A, PDGFRL, PDK4, PDLIM3, PDZD4, PERM1, PGF, PGGHG, PIK3CG, PIK3IP1, PKHD1, PKP1, PLA2G2A, PLAT, PLCB1, PLCD4, PLEKHB1, PLEKHD1, PLEKHG4B, PLEKHG7, PLIN5, PLSCR3, PNCK, PNLDC1, PNLIPRP3, PNPLA3, PPFIA4, PPP1R1A, PPP1R3C, PPP2R2C, PRAM1, PRELP, PRR15, PRRT3, PRSS1, PSAPL1, PSG1, PSG2, PSG5, PSG6, PSG9, PTGER4, PTGS1, PTHLH, PTP4A1, PTP4A3, PTPRE, PTPRR, PYGM, RAB26, RANBP3L, RAP2B, RASD1, RASGEF1A, RASGRP2, RASSF2, RASSF6, RBM20, RBM44, RBP3, RBP5, RDH10, RDH11, REC8, RELN, RET, RGL3, RGN, RHAG, RHOU, RIMBP3, RIMS1, RNF103-CHMP3, RNF148, RNF223, ROBO4, RPA4, RPGRIP1, RSPO1, RTBDN, RTEL1, RUBCNL, RYR2, S100A1, S100A7A, S100A8, S100P, SACK1A, SAMD11, SCART1, SCD, SCGB1D2, SCGB2A1, SCGB2A2, SCIN, SCN1A, SCN2A, SDK2, SEC31B, SELPLG, SEMA3A, SEMA7A, SEPTIN5, SERINC4, SERPINA3, SERPINA5, SERPINB2, SERPINE2, SGCD, SH2D3C, SHC4, SIRPB1, SIRPG, SLAMF1, SLAMF7, SLC16A6, SLC1A7, SLC25A48, SLC26A6, SLC28A3, SLC30A3, SLC38A5, SLC39A2, SLC40A1, SLC45A2, SLC5A12, SLC6A12, SLC6A20, SLC6A3, SLC7A10, SLIT2, SMARCA1, SMIM10L2B, SMIM17, SMYD1, SNCG, SNED1, SNX32, SOBP, SOCS1, SOX15, SP8, SPAAR, SPACDR, SPAG4, SPINK5, SPINK8, SPOCD1, SPOCK1, SPP1, SPRR1B, SPRR3, SPRY2, SQLE, SSC5D, SSTR1, STAC2, STARD4, STEAP1, STON2, STRIP2, STYXL2, SULT1B1, SULT1E1, SUSD5, SYN3, SYNE1, SYNE4, SYT11, SYT13, SYT14, SYT17, SYT5, SYT6, TAF1L, TAS2R10, TCN1, TEX19, TF, TFCP2L1, TGM4, THBS1, THRSP, TIMP4, TM4SF19, TM4SF4, TM7SF2, TMEM121B, TMEM140, TMEM151A, TMEM158, TMEM210, TMEM213, TMEM266, TMEM63C, TMEM74B, TMEM92, TMPPE, TMPRSS11E, TMT1A, TNFRSF11B, TNFSF18, TNNC1, TOGARAM2, TPPP, TREM1, TRIM31, TRIM55, TRIM72, TRPV4, TTC23L, TUBA1A, TUBB2B, TUBB8, TXLNB, TYRP1, UCN2, UGT1A1, UGT1A6, UNC5C, UNC79, VASH2, VCAM1, VILL, VWA3B, VWA5A, WDR97, WNT5A, WNT5B, WWC2, XK, YY2, ZACN, ZDHHC11, ZFHX2, ZFP57, ZNF365, ZNF469, ZNF648, ZNF843, ZSCAN4
Column: 41598_2024_51947_MOESM11_ESM.xlsx-MDA_MB_468_DGE_PC__all_genes-Supplementary_Table_9_Differentially_expressed_genes_in_MDA-MB-468_cells

Genes (722): AADACL3, ABCC6, ABCG1, ABO, ACAT2, ACOT1, ACSBG1, ACSL1, ACSL4, ACSS2, ACTBL2, ACTG2, ACTL8, ACTR6, ADAMTS17, ADCYAP1, ADGRF5, ADGRG3, ADRA1B, AGPAT4, AHRR, AK7, AKAP6, AKR1B1, AKR1D1, ALDH1L1, ALDH3A1, ALOXE3, ALPG, ALPP, ANGPTL4, ANK1, ANKRD33B, ANKRD35, ANKS1B, ANOS1, AOC2, AOC3, AOPEP, AP5B1, APOC1, AQP3, ARHGAP22, ARHGAP42, ARHGAP9, ARMH1, ARPC4-TTLL3, ARRDC3, ARSH, ARSI, ART4, ARX, ASIC4, ATP10A, ATP6V0D2, ATP8A1, B3GAT2, B4GALNT2, BASP1, BCO2, BEST1, BEX3, BIN2, BLNK, BMP2, BMP6, BPIFA1, BPIFA2, BPIFB1, BRICD5, BTK, C10orf90, C19orf38, C1QTNF3, C1orf167, C2CD4C, C2orf72, C4A, C4B, C4BPA, C4orf54, C5AR1, C9orf43, CABCOCO1, CACNA1G, CALB1, CALB2, CALHM5, CAMK2A, CAMK4, CAMP, CAPNS2, CARD9, CATSPERB, CAV3, CCDC110, CCDC146, CCDC166, CCDC63, CCN2, CCN3, CCNA1, CCR1, CCR3, CCR7, CCRL2, CD177, CD180, CD22, CD247, CD274, CD36, CD40LG, CD69, CDK6, CDKL4, CEP295NL, CFAP141, CFB, CFI, CHRD, CHRM1, CLCA2, CLCNKA, CLEC18C, CLEC1A, CLPSL2, CLSTN2, CMKLR1, CNGA1, COL15A1, COL20A1, COL28A1, COL4A5, COL6A3, COL9A2, CP, CPA4, CPED1, CPXM1, CRISP2, CRISP3, CRYBB2, CSF1, CSF2, CXCL5, CYGB, CYP19A1, CYP1A1, CYP4A22, CYP4F3, CYP4F8, CYP4Z1, CYTH4, CYYR1, DAGLA, DCD, DCLK3, DDIT4, DEFB1, DENND2A, DHCR7, DIO2, DIRAS3, DISC1, DKK1, DKK3, DLEC1, DLL4, DLX1, DNAAF19, DNAH17, DNAH6, DNAI1, DNAJC22, DNASE1L3, DNER, DNHD1, DRD2, DSE, DSG3, EDAR, EDN1, EFCAB8, EFNA2, EFNB2, ELF5, EN2, EPGN, EPHA4, EPHB1, EPHB6, EPOR, ERVV-2, ESM1, ESPN, ESPNL, ETV1, EXOC3L2, EYS, F2R, FADS1, FADS2, FAM184B, FAM186B, FAM221B, FAM43A, FASN, FBN3, FBXO24, FCAMR, FDFT1, FDPS, FES, FFAR1, FGA, FGFBP1, FHL1, FKBP10, FLG, FLT1, FMO2, FMO3, FMO5, FOS, FOSL1, FOXC1, FOXD4, FOXQ1, FRMD3, FSCN1, FSD1, FSIP2, FSTL4, FTCD, FXYD6, FYB1, FYB2, GAB3, GABRE, GALR2, GASK1A, GASK1B, GATA5, GBP2, GBP5, GCNT3, GDA, GFAP, GFI1, GGT1, GIMAP2, GIPR, GJD4, GLDN, GLIPR1, GNA14, GNRH2, GOLGA8R, GOLT1A, GPAT3, GPR155, GPR17, GPR176, GPR179, GPR37L1, GPR78, GPRC5A, GPRIN3, GPSM3, GPX2, GREM1, GRIN2C, GRIN2D, GRK1, GRM2, GSTM2, GUCY2D, H3C6, H4C9, HCN4, HEG1, HERC3, HES2, HHIPL1, HKDC1, HMCN1, HMGA2, HMGCR, HMGCS1, HMGCS2, HMGN5, HNF4A, HR, HRK, HS3ST1, HSD17B7, HSF4, HSPA6, HSPB7, HTR1D, HUS1B, HYAL4, ICAM5, IDI1, IDO1, IFFO2, IFI27, IFI44L, IFITM10, IGFN1, IGSF11, IL13RA2, IL33R, IL37, IL6, IL6R, IL7R, INHBA, INHBE, INSC, INSIG1, INSYN1, IPCEF1, IRAG1, IRF9, IRS1, IRS4, ITGBL1, ITPRID1, IVL, JAK3, JAKMIP3, JSRP1, KBTBD8, KCNE5, KCNF1, KCNJ15, KCNK9, KCNT1, KCTD12, KCTD16, KHDC3L, KHDRBS3, KIF1A, KIF26B, KIT, KLF2, KLHL34, KLK10, KLK14, KLK6, KLRG2, KMO, KRABD1, KRABD2, KRT14, KRT17, KRT3, KRT6A, KRT75, KRT78, KRT79, KRT9, KRTAP5-9, KYAT1, L1CAM, LAMB3, LBHD1, LBP, LDB3, LDHD, LDLR, LDLRAD4, LGALS12, LGR6, LIPE, LIPF, LMCD1, LPIN1, LPO, LRCH2, LRP4, LRRC17, LRRC32, LRRC39, LRRC69, LRRC75B, LSMEM2, LSS, LTA, LTB, LYPD1, MAF, MAG, MAGEB2, MAGEB3, MAGEB4, MAOA, MAP1A, MAPK4, MARCO, MASP2, MESP2, MGAM2, MLXIPL, MMAB, MMEL1, MMP11, MMP20, MMP24, MMP25, MMP7, MRAP2, MRM2, MSH4, MSMO1, MUC4, MUC5B, MUCL1, MVD, MVK, MYC, MYCL, MYO15A, MYO15B, MYO7A, MYO7B, MYOZ1, NAALADL2, NALCN, NBEA, NEB, NECAB1, NEXN, NFASC, NFATC4, NIBAN3, NID1, NIPSNAP3B, NKPD1, NLRP10, NMBR, NME1-NME2, NMNAT2, NOS3, NOX5, NOXO1, NPB, NPC1L1, NPNT, NR2F2, NR4A3, NRK, NRROS, NT5DC4, NTF4, NTNG1, NYNRIN, OAS2, ODAPH, OLAH, OLFM4, OLFML3, OR1F1, ORAI3, PALM3, PAMR1, PAPPA, PCDH8, PCDHAC1, PCDHAC2, PCDHGC4, PCP4L1, PCSK9, PCYT2, PDCL2, PDE4D, PDE6A, PDE6G, PDE7B, PDE9A, PDGFRL, PDK4, PDLIM3, PDZD4, PERM1, PGF, PGGHG, PIK3CG, PIK3IP1, PKHD1, PKP1, PLA2G2A, PLAT, PLCB1, PLCD4, PLEKHB1, PLEKHD1, PLEKHG4B, PLEKHG7, PLIN5, PLSCR3, PNCK, PNLDC1, PNLIPRP3, PNPLA3, PPFIA4, PPP1R1A, PPP1R3C, PPP2R2C, PRAM1, PRELP, PRR15, PRRT3, PRSS1, PSAPL1, PSG1, PSG2, PSG5, PSG6, PSG9, PTGER4, PTGS1, PTHLH, PTP4A1, PTP4A3, PTPRE, PTPRR, PYGM, RAB26, RANBP3L, RAP2B, RASD1, RASGEF1A, RASGRP2, RASSF2, RASSF6, RBM20, RBM44, RBP3, RBP5, RDH10, RDH11, REC8, RELN, RET, RGL3, RGN, RHAG, RHOU, RIMBP3, RIMS1, RNF103-CHMP3, RNF148, RNF223, ROBO4, RPA4, RPGRIP1, RSPO1, RTBDN, RTEL1, RUBCNL, RYR2, S100A1, S100A7A, S100A8, S100P, SACK1A, SAMD11, SCART1, SCD, SCGB1D2, SCGB2A1, SCGB2A2, SCIN, SCN1A, SCN2A, SDK2, SEC31B, SELPLG, SEMA3A, SEMA7A, SEPTIN5, SERINC4, SERPINA3, SERPINA5, SERPINB2, SERPINE2, SGCD, SH2D3C, SHC4, SIRPB1, SIRPG, SLAMF1, SLAMF7, SLC16A6, SLC1A7, SLC25A48, SLC26A6, SLC28A3, SLC30A3, SLC35D2, SLC38A5, SLC39A2, SLC40A1, SLC45A2, SLC5A12, SLC6A12, SLC6A20, SLC6A3, SLC7A10, SLIT2, SMARCA1, SMIM10L2B, SMIM17, SMYD1, SNCG, SNED1, SNX32, SOBP, SOCS1, SOX15, SP8, SPAAR, SPACDR, SPAG4, SPINK5, SPINK8, SPOCD1, SPOCK1, SPP1, SPRR1B, SPRR3, SPRY2, SQLE, SSC5D, SSTR1, STAC2, STARD4, STEAP1, STON2, STRIP2, SULT1B1, SULT1E1, SUSD5, SYN3, SYNE1, SYNE4, SYT11, SYT13, SYT14, SYT17, SYT5, SYT6, TAF1L, TAS2R10, TCN1, TEX19, TF, TFCP2L1, TGM4, THBS1, THRSP, TIMP4, TM4SF19, TM4SF4, TM7SF2, TMEM121B, TMEM140, TMEM151A, TMEM158, TMEM210, TMEM213, TMEM266, TMEM63C, TMEM74B, TMEM92, TMPPE, TMPRSS11E, TMT1A, TNFRSF11B, TNFSF18, TNNC1, TOGARAM2, TPPP, TREM1, TRIM31, TRIM55, TRIM72, TRPV4, TTC23L, TUBA1A, TUBB2B, TUBB8, TXLNB, TYRP1, UCN2, UGT1A1, UGT1A6, UNC5C, UNC79, VASH2, VCAM1, VILL, VWA3B, VWA5A, WDR97, WNT5A, WNT5B, WWC2, XK, YY2, ZACN, ZDHHC11, ZFHX2, ZFP57, ZNF365, ZNF469, ZNF648, ZNF843, ZSCAN4
Column: 41598_2024_51947_MOESM11_ESM.xlsx-MDA_MB_468_DGE_PC__all_genes-Unnamed_1

Genes (98): ACR, ACTC1, AMZ1, ANKFN1, APOL3, BCAS1, BLNK, BRINP2, C17orf114, C20orf202, C2CD4A, C5orf58, CCN2, CD74, CFAP52, CRX, CSF1R, CSF3R, CXCL8, DECR1, DIO2, DNAH6, ENPP6, ESRRG, FBP1, FBXO43, FSCN2, FTCD, FTCDNL1, FUT3, FUT5, GABRE, GABRR1, GBP3, GOLGA8Q, GPR45, H2AC12, H2AC20, H2AC4, H4C2, H4C3, HPSE2, IGFALS, IL20RA, IL23A, IL31RA, INSL4, IRAK3, ITGAM, ITIH6, KASH5, KLK14, LGI4, LOC122455342, MARCHF10, MAT1A, MDH1B, MEIOSIN, MYO18B, NAALADL2, NEUROG1, OR13A1, PATL2, PCK1, PGCKA1, PKDREJ, PKIB, PLAAT4, RAB19, RGS11, RNF212B, SCD5, SCN2A, SDR9C7, SIGLEC1, SLC12A3, SLC22A11, SLC23A3, SPATA4, SPN, SYNPO2L, TCP11, TGIF2-RAB5IF, THBS4, TMEM263, TOMM20L, TRDN, TTC36, TTN, UPK2, VEPH1, VNN2, WDR31, WNT1, ZMAT1, ZNF280A, ZNF354C, ZNF541
Column: 41598_2024_51947_MOESM11_ESM.xlsx-HCC1187_DGE_PC__all_genes-Supplementary_Table_9_Differentially_expressed_genes_in_HCC1187

Genes (96): ACR, ACTC1, AMZ1, ANKFN1, APOL3, BCAS1, BLNK, BRINP2, C20orf202, C2CD4A, C5orf58, CCN2, CD74, CFAP52, CRX, CSF1R, CSF3R, CXCL8, DECR1, DIO2, DNAH6, ENPP6, ESRRG, FBP1, FBXO43, FSCN2, FTCD, FTCDNL1, FUT3, FUT5, GABRE, GABRR1, GBP3, GOLGA8Q, GPR45, H2AC12, H2AC20, H2AC4, H4C2, H4C3, HPSE2, IGFALS, IL20RA, IL23A, IL31RA, INSL4, IRAK3, ITGAM, ITIH6, KASH5, KLK14, LGI4, MARCHF10, MAT1A, MDH1B, MEIOSIN, MYO18B, NAALADL2, NEUROG1, OR13A1, PATL2, PCK1, PGCKA1, PKDREJ, PKIB, PLAAT4, RAB19, RGS11, RNF212B, SCD5, SCN2A, SDR9C7, SIGLEC1, SLC12A3, SLC22A11, SLC23A3, SPATA4, SPN, SYNPO2L, TCP11, TGIF2-RAB5IF, THBS4, TMEM263, TOMM20L, TRDN, TTC36, TTN, UPK2, VEPH1, VNN2, WDR31, WNT1, ZMAT1, ZNF280A, ZNF354C, ZNF541
Column: 41598_2024_51947_MOESM11_ESM.xlsx-HCC1187_DGE_PC__all_genes-Unnamed_1

Genes (9): BLNK, CCN2, DIO2, DNAH6, FTCD, GABRE, KLK14, NAALADL2, SCN2A
Column: 41598_2024_51947_MOESM11_ESM.xlsx-DEGs_shared_MDA-MB-468_HCC1187-Unnamed_1; 41598_2024_51947_MOESM11_ESM.xlsx-DEGs_shared_MDA-MB-468_HCC1187-Unnamed_2

Genes (65): ACADL, ACER1, ACOX2, ACSBG1, ACSM1, ADH1C, AKR1B10, AKR1D1, AKR7A3, ALDH3B2, ALOX15, ALOX15B, ATP6V0D2, AWAT2, CA12, CA4, CHST1, CKMT1B, COX7B2, COXFA4L2, CYP2B6, CYP4A22, CYP4F2, CYP4F8, CYP8B1, DDC, DEGS2, G6PD, GGT1, GNMT, GPX2, GSTM5, HAO2, HGD, HMGCS2, HPD, HS3ST2, HS6ST3, HSD3B1, KYNU, LDHD, LFNG, MAOA, MOGAT2, NAT1, NAT2, NQO1, PLA2G2F, PLA2G4E, PLA2G4F, PNLIPRP3, PNMT, RDH16, SRD5A2, ST6GALNAC1, SULT1E1, SULT2B1, TDO2, TM7SF2, UGT1A6, UGT1A7, UGT2B10, UGT2B11, UGT2B15, UGT2B28
Column: 41598_2024_51947_MOESM16_ESM.xlsx-Supplementary_Table_14_Shared-Supplementary_Table_14_Shared_genes_between_Gong_et_al_clusters_and_SOX9-AS1_regulated_genes

Genes (23): ACSL6, ADCY8, ALPP, ASPNAT, B3GAT2, B3GNT7, CA3, CA6, CA9, CHST6, CYP27C1, EXTL1, FOLH1, GALNT13, HAO1, MAT1A, OLAH, PAH, PAPSS1, PLA2G4D, POLR2F, ST8SIA1, UGT8
Column: 41598_2024_51947_MOESM16_ESM.xlsx-Supplementary_Table_14_Shared-Unnamed_1

Genes (9): BHMT2, CYP19A1, CYP4F3, DHRS9, ENPP6, HDC, INMT, NOS1, XYLT1
Column: 41598_2024_51947_MOESM16_ESM.xlsx-Supplementary_Table_14_Shared-Unnamed_2

Paper: PMC10794186 (part 2 of 2)
